Source: Rummagene, which extracts columns of genes from supplementary tables. Genes are given as human symbols even where the study used another organism, and not in the table's order.

Genes (9): ABCC9, CARTPT, EDNRA, MGP, PPP1R1B, RGS2, RGS8, SRGN, STRIP2
Column: Supplementary_Material.docx-0-Gene_name
Caption: Supplementary material

Paper: PMC4976661
